Gene lists read by software from the paper's tables and supplementary files (Rummagene). Names were converted to human gene symbols, whatever the organism studied; row order is not kept.

Genes (9): CRHR1, CRHR2, MFN2, OPA1, PHB1, TFB1M, TFB2M, TJP1, TUFM
Column: 41522_2024_Article_571.nxml--Unnamed_0

Paper: PMC11442948
